Paper: PMC7617982
Gene lists read by software from the paper's tables and supplementary files (Rummagene). Names were converted to human gene symbols, whatever the organism studied; row order is not kept.

Column: EMS207305-supplement-Supplementary_Tables.docx-4-SU2C_Cohort_1
Genes (34): EPCAM, C1QBP, CD59, CTSH, CD81, HMGB1, CD24, EWSR1, HLA-A, APOE, ITGB1, RPS6, CD99, CD164, CD63, HLA-C, APP, HLA-DRA, UBC, GPI, ANP32B, HLA-B, TXNIP, TUBB, IFITM2, PSMB7, MIF, COL3A1, PPIA, FN1, HLA-E, CD74, CD9, CLU

Column: EMS207305-supplement-Supplementary_Tables.docx-4-Unnamed_3
Genes (34): CD47, SERPING1, ILF3, MAP2K2, CD276, LTBR, A2M, HLA-DPA1, CDH1, THY1, TYK2, SIGIRR, SDHA, RELA, GTF3C1, ISG15, ALCAM, LGALS3, LAMP1, IFITM1, IRAK1, CTSL, PIN1, BAX, IFI27, NFKBIA, C1QA, C1QB, HRAS, TAPBP, CD46, VEGFA, LAMP2, NOL7

Column: EMS207305-supplement-Supplementary_Tables.docx-4-Unnamed_5
Genes (32): TNFRSF1A, NRP1, BCL2L1, ZC3H14, CD44, FCER1G, MRPS5, ENG, TNFSF10, STAT1, HLA-DPB1, TOLLIP, STAT3, PRKCD, ANXA1, IRF3, ECSIT, MAPK3, PSMB8, C3, PSMD7, LCP1, CKLF, TNFRSF14, C1R, TMEFF2, SPP1, ABCF1, HDAC3, PSMB10, GUSB, STAT2

Column: EMS207305-supplement-Supplementary_Tables.docx-4-RMH_Cohort_1
Genes (34): LAMP2, CD99, ITGB1, CTSH, ALCAM, CD9, CDH1, HMGB1, TUBB, HLA-DRA, HLA-A, CLU, EPCAM, TXNIP, ILF3, HLA-B, CD81, PPIA, CD74, FN1, CD59, TMEFF2, RPS6, UBC, PSMB7, GPI, C1QBP, CD46, APP, COL3A1, HLA-C, CD164, CD63, APOE

Column: EMS207305-supplement-Supplementary_Tables.docx-4-RMH_Cohort_3
Genes (34): GTF3C1, IFITM2, PSMD7, ISG15, ANP32B, LTBR, STAT3, STAT1, EWSR1, LAMP1, TAPBP, CTSS, MAP2K2, CTSL, A2M, LCP1, CD276, IL6ST, IGF1R, NRP1, VEGFA, SDHA, BCL2L1, MAPK1, POLR2A, SPP1, NFKBIA, CD47, SMAD2, HLA-E, PRKCD, CD44, IRAK1, HLA-DPA1

Column: EMS207305-supplement-Supplementary_Tables.docx-4-RMH_Cohort_5
Genes (32): ANXA1, ZC3H14, SF3A3, IGF2R, IFI27, IFNGR1, TNFRSF1A, TOLLIP, ITCH, STAT2, CREB1, ST6GAL1, ELK1, HPRT1, IRF3, AKT3, HDAC3, C1QA, RELA, THBS1, TFRC, HRAS, HLA-DPB1, PIN1, GUSB, IKBKB, BAX, ECSIT, LGALS3, C1QB, YTHDF2, MIF

Column: EMS207305-supplement-Supplementary_Tables.docx-6-Patient_liver_biopsy_adenocarcinoma
Genes (7): FANCD2, FANCF, MSH6, MLH3, ARID2, MTOR, TP53

Column: EMS207305-supplement-Supplementary_Tables.docx-7-Patient_liver_biopsy_adenocarcinoma
Genes (5): TP53, ERCC3, PTEN, RB1, ATM
